Paper: PMC12165862
Source: Rummagene, which extracts columns of genes from supplementary tables. Genes are given as human symbols even where the study used another organism, and not in the table's order.

Column: 41588_2025_2187_MOESM2_ESM.xlsx-Supp_Table_4e-Unnamed_12
Genes (159): ABCC4, AKAP11, ALOX5AP, AMER2, ARHGEF7, ATP11A, ATP7B, ATP8A2, B3GLCT, BIVM-ERCC5, BRCA2, C13orf42, C1QTNF9B, CAB39L, CARS2, CBY2, CCDC122, CCDC169-SOHLH2, CDADC1, CDK8, CKAP2, CLDN10, CLYBL, CNMD, COG6, COL4A1, COL4A2, CRYL1, CUL4A, DACH1, DCLK1, DCUN1D2, DGKH, DIAPH3, DNAJC15, DNAJC3, DOCK9, DZIP1, ELF1, ENOX1, EPSTI1, ERICH6B, FAM124A, FARP1, FGF14, FLT1, FLT3, FNDC3A, FOXO1, FREM2, FRY, GGACT, GJB2, GPC5, GPC6, GRK1, GRTP1, GTF2F2, HMGB1, HS6ST3, HTR2A, INTS6, IRS2, ITGBL1, KATNAL1, KLF12, KLF5, KLHL1, KPNA3, LACC1, LATS2, LCP1, LHFPL6, LMO7, LRCH1, LSP1, MBNL2, MCF2L, METTL21C, MICU2, MIPEP, MRPS31, MTIF3, MTUS2, MYCBP2, MYO16, N4BP2L2, NAA16, NALCN, NALF1, NBEA, NDFIP2, NEK5, NHLRC3, PAN3, PARP4, PCCA, PCDH20, PCDH9, PCID2, PDS5B, PHF11, PIBF1, POLR1D, POSTN, PSPC1, RASA3, RASL11A, RB1, RCBTB1, RCBTB2, RFC3, RFXAP, RNF17, RNF6, RPL21, RXFP2, SGCG, SLAIN1, SLC15A1, SLC25A30, SLC7A1, SLC9D1, SLITRK6, SOHLH2, SPACA7, SPATA13, STARD13, STK24, STOML3, SUCLA2, TBC1D4, TDRD3, TEX26, TEX30, TFDP1, THSD1, TM9SF2, TMTC4, TNFRSF19, TNFSF13B, TPP2, TPTE2, TRPC4, TSC22D1, TUBGCP3, UBAC2, UBL3, UCHL3, UGGT2, USP12, VPS36, VWA8, WASF3, WDFY2, XPO4, ZC3H13, ZDHHC20, ZMYM2

Column: 41588_2025_2187_MOESM2_ESM.xlsx-Supp_Table_7b-Supplementary_Table_7b_Permutation_test_results_identifying_oncogenic_mutations_enriched_in_APOBEC3-dominant_primary_HR_HER2-_breast_cancers
Genes (29): AKT1, ARID1A, CBFB, CDH1, CDKN2A, ERBB2, ERBB3, ESR1, FOXA1, GATA3, GPS2, KMT2C, KMT2D, MAP2K4, MAP3K1, NCOR1, NF1, NUP93, PIK3CA, PTEN, RB1, RUNX1, SF3B1, SMAD4, SPEN, STK11, TBX3, TP53, ZFHX3

Column: 41588_2025_2187_MOESM2_ESM.xlsx-Supp_Table_7c-Supplementary_Table_7c_Permutation_test_results_identifying_oncogenic_mutations_enriched_in_APOBEC3-dominant_metastatic_TNBCs
Genes (26): AKT1, ARID1A, ARID2, ATM, BRCA2, CBFB, CDH1, CDKN2A, ERBB2, ERBB3, FBXW7, KDM6A, KMT2A, KMT2C, KRAS, MAP2K4, MAP3K1, NF1, PIK3CA, PIK3R1, PTEN, RB1, RHOA, SMARCA4, TCF7L2, TP53

Column: 41588_2025_2187_MOESM2_ESM.xlsx-Supp_Table_7d-Supplementary_Table_7d_Permutation_test_results_identifying_oncogenic_mutations_enriched_in_APOBEC3-dominant_primary_TNBCs
Genes (29): AKT1, ARID2, ATM, BRAF, BRCA1, BRCA2, CDH1, CDKN2A, CREBBP, ERBB2, HRAS, INPPL1, KDM6A, KMT2A, KMT2B, KMT2C, KMT2D, KRAS, MSH2, NF1, NOTCH1, NOTCH2, PIK3CA, PIK3R1, PTEN, RB1, STK11, TERT, TP53
